Source: Rummagene, which extracts columns of genes from supplementary tables. Genes are given as human symbols even where the study used another organism, and not in the table's order.

Genes (17): CCL2 CCL5 CXCL1 CXCL12 CXCL2 CXCL8 EGF IGF2 IL6 MMP1 MMP13 MMP2 MMP3 MMP7 MMP9 PDGFB VEGFA
Column: PATH-240-211-s006.docx-0-Gene
Caption: Table S3. qPCR primer lists  Click here for additional data file

Paper: PMC5095779
